Paper: PMC4988550
Gene lists read by software from the paper's tables and supplementary files (Rummagene). Names were converted to human gene symbols, whatever the organism studied; row order is not kept.

Column: pev170.nxml--Genomic_Location_of
Genes (16): CHGB, GMPS, HADHB, KCNQ5, KLHL13, MYH7B, MYO10, OSBPL9, RAB38, RRP12, SLC66A2, TRAIP, TSTD2, UNC79, XYLT2, ZNF462
